Paper: PMC2850615
Gene lists read by software from the paper's tables and supplementary files (Rummagene). Names were converted to human gene symbols, whatever the organism studied; row order is not kept.

Column: ddq040_ddq040_supp_tables.xls-S3-Unnamed_2
Caption: [Supplementary Data]
Genes (14): ACO2 ASCC2 EIF3D GTSE1 IGLL1 LARGE1 MAPK1 MRTFA MYH9 SCUBE1 SGSM1 SYN3 TBC1D22A ZBED4
